Source: Rummagene, which extracts columns of genes from supplementary tables. Genes are given as human symbols even where the study used another organism, and not in the table's order.

Genes (6): SLC25A37, TF, CUBN, CD163, TMPRSS6, COQ3
Column: main.nxml--Gene
Caption: resulted in their iron deficiency, including pathways of absorption, transfer and excretion of iron (**Table 1**)  Genetic variants found in Case 1 and Case 2Case 2TMPRSS6HETTFCUBNWTSLC25A37CD163COQ3

Paper: PMC6434495
